Paper: PMC8624927
Gene lists read by software from the paper's tables and supplementary files (Rummagene). Names were converted to human gene symbols, whatever the organism studied; row order is not kept.

Column: genes-12-01833.nxml--Symbol
Caption: of different cellular processes throughout neurogenesis, brain function and neurodegeneration (see Figure 1 and **Table 2**)  Main DYRK1A interactors, partners and targets (*only described in yeast)NeurogenesisCCND1CCNL2CDKN1ACDKN1BLIN52SNR1FGF2RASBRAFMEK1GLI1NOTCHGSK3bFKHRMAP1BRGA4 *CDC42 *N-WASPGRB2Adult brain function/ Synaptic activityYWHAZNFATCRCAN1CREBRNAPIIDNM1AMPHSH3GL2SYNJ1SNAP91GSK3βMAP1AMAP2TUBBAP2A1AP1B1STXBP1SYN1GRIN2AGRIN2BSPRY2SPRED1SPRED2CAMK2DLG4SYNGAP1SWI/SNFARIP4H3SF3B1SRSF1SRSF2SRSF6SRSF7RNF169Neurodegeneration/Cell deathMAPTAPPCASP9SNCALATS2SIRT1SEPT4PSEN1NEP1IDEPARK2HIP1HAP1DCAF7CAPN1STAT3APHYHIP
Genes (59): CREB1, APP, CCNL2, MAP2K1, SPRED1, YWHAZ, CAPN1, SYNJ1, HIP1, MAP2, LATS2, AMPH, MAP1A, EMG1, STXBP1, SPRED2, WASL, GRB2, SNCA, SEPTIN4, FOXO1, GRIN2B, MAP1B, GRIN2A, PSEN1, CASP9, SYN1, AP2A1, HAP1, RCAN1, RAD54L2, CAMK2B, IDE, CDKN1A, TUBB, SNAP91, DCAF7, FGF2, RNF169, DLG4, SRSF7, PHYHIP, CDKN1B, PRKN, SRSF1, SIRT1, AP1B1, SF3B1, SH3GL2, DNM1, MAPT, LIN52, SRSF6, SYNGAP1, SRSF2, CCND1, GLI1, SPRY2, BRAF
